Paper: PMC11811016
Source: Rummagene, which extracts columns of genes from supplementary tables. Genes are given as human symbols even where the study used another organism, and not in the table's order.

Column: 41467_2025_56696_MOESM4_ESM.xlsx-Fig1-Unnamed_1
Genes (5): ACLY, G6PC1, KMT5C, PC, PCK1
